Paper: PMC5771563
Gene lists read by software from the paper's tables and supplementary files (Rummagene). Names were converted to human gene symbols, whatever the organism studied; row order is not kept.

Column: pone.0187353.s001.xlsx-qPCR_ind_Cts_R1_-_RPS6-Well
Caption: these flies were in ovarian stages IV-V on the Tyndale-Biscoe [23] scale (Fig 3A–3C, **S1 File**)  Raw data and additional photos of ovarian dissections.(XLSX)  Click here for additional data file
Genes (23): ARHGEF15, ATP5PF, BAG6, C12orf57, C3, C4A, C5, C6, C6orf47, C7, C9, CD80, CLIC1, ENPP3, F10, F3, F5, F7, F8, F9, GPANK1, MSH5, NDUFA2

Column: pone.0187353.s001.xlsx-qPCR_ind_Cts_R1_-_RPL26-Well; pone.0187353.s001.xlsx-qPCR_ind_Cts_R2_-_RPS6-Well
Caption: these flies were in ovarian stages IV-V on the Tyndale-Biscoe [23] scale (Fig 3A–3C, **S1 File**)  Raw data and additional photos of ovarian dissections.(XLSX)  Click here for additional data file
Genes (25): ACKR2, ARHGEF15, ATP5PF, C12orf57, C3, C4A, C5, C6, C7, C9, CD80, CENPX, DIO3, ENPP3, F10, F3, F5, F7, F8, F9, H1-0, HMX1, MAB21L3, NDUFA2, UBA7

Column: pone.0187353.s001.xlsx-qPCR_ind_Cts_R2_-_actin-Well
Caption: these flies were in ovarian stages IV-V on the Tyndale-Biscoe [23] scale (Fig 3A–3C, **S1 File**)  Raw data and additional photos of ovarian dissections.(XLSX)  Click here for additional data file
Genes (28): ACKR2, ARHGEF15, ATP5PF, BAG6, C12orf57, C3, C4A, C5, C6, C6orf47, C7, C9, CD80, CENPX, CLIC1, DIO3, ENPP3, F10, F3, F5, F7, F8, F9, GPANK1, MAB21L3, MSH5, NDUFA2, UBA7

Column: pone.0187353.s001.xlsx-qPCR_ind_Cts_R3_-_RPS6-Well
Caption: these flies were in ovarian stages IV-V on the Tyndale-Biscoe [23] scale (Fig 3A–3C, **S1 File**)  Raw data and additional photos of ovarian dissections.(XLSX)  Click here for additional data file
Genes (26): ACKR2, ARHGEF15, ATP5PF, C12orf57, C3, C4A, C5, C6, C7, C9, CD80, CENPX, DIO3, ENPP3, F10, F3, F5, F7, F8, F9, H1-0, HMX1, MAB21L3, NDUFA2, RLN2, UBA7
